Paper: PMC3250380
Source: Rummagene, which extracts columns of genes from supplementary tables. Genes are given as human symbols even where the study used another organism, and not in the table's order.

Column: v1.xml-Table_3-Gene
Genes (7): ACTB TDRD1 ARL4A RRAGD MKKS ZNF148 SUMF2
